Source: Rummagene, which extracts columns of genes from supplementary tables. Genes are given as human symbols even where the study used another organism, and not in the table's order.

Genes (18): ADORA1, ACLY, THRSP, HPSE2, FOXN4, SREBF1, CCNG2, NR1D1, JUNB, EPHB2, FEN1, ELOVL6, AACS, MVD, PRRT4, ENC1, FADS2, FADS1
Column: dc242039_supp.pdf-2-Ensembl_Identifier; dc242039_supp.pdf-2-Gene_Symbol

Paper: PMC12034906
